Source: Rummagene, which extracts columns of genes from supplementary tables. Genes are given as human symbols even where the study used another organism, and not in the table's order.

Genes (6): NF1, EGFR, VEGFA, IDH1, BRAF, ATRX
Column: biomolecules-12-01477.nxml--Marker

Paper: PMC9599769
